Source: Rummagene, which extracts columns of genes from supplementary tables. Genes are given as human symbols even where the study used another organism, and not in the table's order.

Genes (11): ADGRG4 AMER1 APC BCL9L BRCA2 FBXW7 KMT2C NF1 PTEN SLFN5 TP53
Column: PATH-238-98-s009.xlsx-Cake_Called_and_Genotyped-Unnamed_5; PATH-238-98-s009.xlsx-Cake_Called_and_Genotyped-Unnamed_6
Caption: Targeted‐exome variant calls  Click here for additional data file

Genes (307): ABCB1 ABCB7 ABCG4 ABL1 ACSS3 ADAMTS6 ADCY8 ADGRB2 ADGRB3 ADGRG4 ADM AFAP1L2 AFF2 AGBL3 AIPL1 AJAP1 AKAP8 ALDH2 ALG2 ALKBH6 AMER1 AMY2B AP4E1 APC APOB ARFGEF2 ARHGEF19 ASCC3 ATG4A ATP10B ATP2B4 ATP8A2 ATP8B2 ATR ATRNL1 BCL9L BMP1 BOC BPIFA1 BSN BYSL C19orf18 CADM3 CALD1 CBLB CCDC136 CCDC59 CD200R1 CDH12 CDH2 CDHR1 CDK5RAP3 CFAP45 CHST2 CNTN6 CNTROB COL12A1 CPA1 CPAP CPSF2 CR1 CRTAC1 CSTF1 CTC1 CTNND2 CYP27C1 CYP3A43 DDA1 DDHD1 DEAF1 DEFB115 DENND2B DIP2B DMD DMRT3 DNAH9 DNHD1 DPCD DSEL DUOX2 EIF4G2 ERO1A EZHIP FAM120C FAM13C FAM149A FAM47C FBN3 FBXO33 FBXW7 FBXW9 FEM1B FGF13 FGL1 FHIP2A FITM1 FN1 FNDC1 FOXO4 FOXS1 GALNT15 GATA3 GDF15 GDF5 GDF6 GLB1L GPM6A GPR108 GRIA3 GRIK4 GRIN2A GRSF1 GSDME GSTO1 GTF2A1 HECW1 HHLA1 HMGXB3 HSD3B2 HSPA9 HTRA1 HTRA2 HTT HUWE1 IGF2R IGSF10 IL3 IL4I1 INPP5A INTS6 INVS ITGA7 IZUMO1R JAG2 JPH1 KCNQ3 KDM4D KMT2C KNDC1 KPRP KRAS KRT33B L3MBTL4 LAMA1 LCE3E LIN7A LINGO2 LNPEP LOXHD1 LRFN5 LRRC56 LRRC8C LRRFIP1 LRRIQ1 MAGI2 MAP3K5 MAPK4 MCF2 MCRS1 MDH1B MICAL2 MPDU1 MPEG1 MS4A14 MUC4 MUCL1 MYO16 NAV3 NCKAP1L NHSL2 NLRP12 NOVA1 NPHS1 NRAS OCRL OLFM2 OR13F1 OR1L8 OR2T12 OR4C16 OR51B6 OR5W2 OR6C6 OSR2 OTUD5 OTUD7B PAPPA2 PARL PCCA PCDH11X PCDH17 PCDHGA4 PCDHGC5 PCIF1 PDCD11 PDSS2 PDZD2 PGK2 PGS1 PIK3CG PIK3R4 PJA1 PLCB1 PLCG2 PLCL1 PLEKHN1 PML POLR2B PORCN PPIG PPM1J PRAMEF12 PRND PRR14L PSAT1 PSMD1 PSMD2 PTPRT PYHIN1 QTRT2 REG3A RELN RERE REST RFX8 RGS20 RIMBP2 RNGTT RP1 RPH3A RUNX2 RYR3 SACK1A SAP130 SCN1A SCN8A SCPEP1 SCUBE1 SCUBE2 SCYL2 SERPINI2 SEZ6L2 SFMBT2 SLC24A2 SLC25A43 SLC26A5 SLC38A11 SLC5A12 SLC7A3 SLC7A7 SLC9A5 SMARCA1 SNIP1 SORD SPATA31D1 SPDL1 SPZ1 SST ST6GALNAC5 SWT1 SYCP1 SYNE1 TAS2R10 TAS2R14 TCF25 TCHHL1 TGFB2 TGFBR1 THAP4 TIMM9 TINAG TLL2 TMEM132C TMEM132D TMEM132E TNKS TRIM71 TTI2 TTN TUBB8 UBA5 UBR2 UBR7 UCHL5 UPF1 USH2A USP26 VPS72 WDR13 WDR70 WFDC3 XDH XKR6 YTHDC2 ZBTB16 ZBTB2 ZC3H13 ZMAT1 ZNF423 ZNF432 ZNF507 ZNF532 ZNF572 ZNF589 ZNF608 ZNF611 ZNF726
Column: PATH-238-98-s008.xlsx-Successfully_Genotyped_Only-Unnamed_1
Caption: Whole‐exome variant calls  Click here for additional data file

Genes (305): ABCB1 ABCB7 ABCG4 ABL1 ACSS3 ADAMTS6 ADCY8 ADGRB2 ADGRB3 ADGRG4 ADM AFAP1L2 AFF2 AGBL3 AIPL1 AJAP1 AKAP8 ALDH2 ALG2 ALKBH6 AMER1 AMY2B AP4E1 APC APOB ARFGEF2 ARHGEF19 ASCC3 ATG4A ATP10B ATP2B4 ATP8A2 ATP8B2 ATR ATRNL1 BCL9L BMP1 BOC BPIFA1 BSN BYSL C19orf18 CADM3 CALD1 CBLB CCDC136 CCDC59 CD200R1 CDH12 CDH2 CDHR1 CDK5RAP3 CFAP45 CHST2 CNTN6 CNTROB COL12A1 CPA1 CPAP CPSF2 CR1 CRTAC1 CSTF1 CTC1 CTNND2 CYP27C1 CYP3A43 DDA1 DDHD1 DEAF1 DEFB115 DENND2B DIP2B DMD DMRT3 DNAH9 DNHD1 DPCD DSEL DUOX2 EIF4G2 ERO1A EZHIP FAM120C FAM13C FAM149A FAM47C FBN3 FBXO33 FBXW7 FBXW9 FEM1B FGF13 FGL1 FHIP2A FITM1 FN1 FNDC1 FOXO4 FOXS1 GALNT15 GATA3 GDF15 GDF5 GDF6 GLB1L GPM6A GPR108 GRIA3 GRIK4 GRIN2A GRSF1 GSDME GSTO1 GTF2A1 HECW1 HHLA1 HMGXB3 HSD3B2 HSPA9 HTRA1 HTRA2 HTT HUWE1 IGF2R IGSF10 IL3 IL4I1 INPP5A INTS6 INVS ITGA7 IZUMO1R JAG2 JPH1 KCNQ3 KDM4D KMT2C KNDC1 KPRP KRAS KRT33B L3MBTL4 LAMA1 LCE3E LIN7A LINGO2 LNPEP LOXHD1 LRFN5 LRRC56 LRRC8C LRRFIP1 LRRIQ1 MAGI2 MAP3K5 MAPK4 MARCHF10 MCF2 MCRS1 MDH1B MICAL2 MPDU1 MPEG1 MS4A14 MUC4 MUCL1 MYO16 NAV3 NCKAP1L NHSL2 NLRP12 NOVA1 NPHS1 NRAS OCRL OLFM2 OR13F1 OR1L8 OR2T12 OR51B6 OR5W2 OR6C6 OSR2 OTUD5 PAPPA2 PARL PCCA PCDH11X PCDH17 PCDHGA4 PCDHGC5 PCIF1 PDCD11 PDSS2 PDZD2 PGK2 PGS1 PIK3CG PIK3R4 PJA1 PLCB1 PLCG2 PLCL1 PLEKHN1 PML POLR2B PORCN PPIG PPM1J PRAMEF12 PRND PRR14L PSAT1 PSMD1 PSMD2 PTPRT PYHIN1 QTRT2 REG3A RELN RERE REST RFX8 RGS20 RIMBP2 RNGTT RP1 RPH3A RUNX2 RYR3 SACK1A SAP130 SCN1A SCN8A SCPEP1 SCUBE1 SCUBE2 SCYL2 SERPINI2 SEZ6L2 SFMBT2 SLC24A2 SLC25A43 SLC26A5 SLC38A11 SLC5A12 SLC7A3 SLC7A7 SLC9A5 SMARCA1 SNIP1 SORD SPATA31D1 SPDL1 SPZ1 SST ST6GALNAC5 SWT1 SYCP1 SYNE1 TAS2R10 TCF25 TCHHL1 TGFB2 TGFBR1 THAP4 TIMM9 TINAG TLL2 TMEM132C TMEM132D TMEM132E TNKS TRIM49B TRIM71 TTI2 TTN UBA5 UBR2 UBR7 UCHL5 UPF1 USH2A USP26 VPS72 WDR13 WDR70 WFDC3 XDH XKR6 YTHDC2 ZBTB16 ZBTB2 ZC3H13 ZMAT1 ZNF423 ZNF432 ZNF507 ZNF532 ZNF572 ZNF589 ZNF608 ZNF611 ZNF726
Column: PATH-238-98-s008.xlsx-Successfully_Genotyped_Only-Unnamed_2
Caption: Whole‐exome variant calls  Click here for additional data file

Genes (456): ABCA3 ABCA4 ABCB1 ABCB7 ABCG4 ABL1 ACSF2 ACSS3 ADAM22 ADAMTS6 ADCY8 ADGRB2 ADGRB3 ADGRG4 ADM AFAP1L2 AFF2 AGBL3 AIPL1 AJAP1 AKAP8 ALDH2 ALG2 ALKBH6 AMER1 AMY2B ANKRD11 ANKRD30B ANKRD30BL ANP32B AP4E1 APC APOB ARFGEF2 ARHGEF19 ASB9 ASCC3 ATG4A ATP10B ATP2B4 ATP8A2 ATP8B2 ATR ATRNL1 BCL9L BMP1 BOC BPIFA1 BRCA1 BRCA2 BSN BTBD17 BTN3A1 BYSL C19orf18 CACNA1E CACNG8 CADM3 CALD1 CBLB CCDC120 CCDC136 CCDC40 CCDC59 CCNE1 CD200 CD200R1 CD99L2 CDH12 CDH2 CDHR1 CDHR5 CDK5RAP3 CDKN2A CFAP45 CHRNA7 CHST2 CLDN7 CLEC18B CNTN6 CNTNAP3 CNTNAP3B CNTROB COL12A1 COX17 CPA1 CPAP CPSF2 CR1 CROCC CRTAC1 CRYAB CSTF1 CTC1 CTNND2 CYP27C1 CYP2D7 CYP3A43 DCAF12L2 DDA1 DDHD1 DEAF1 DEFB115 DENND2B DIP2B DMD DMRT3 DNAH9 DNHD1 DPCD DSEL DUOX2 EIF2S3B EIF4G2 ELAC2 ELAPOR1 ERC2 ERCC8 ERO1A EZHIP FAM120C FAM13C FAM149A FAM47C FAM50B FANCB FBN3 FBXO33 FBXW7 FBXW9 FEM1B FGF13 FGL1 FHIP2A FITM1 FN1 FNDC1 FNDC10 FOXK1 FOXO4 FOXS1 FRG2B FUT4 GALNT15 GATA3 GDF15 GDF5 GDF6 GLB1L GNL1 GPM6A GPR108 GPR88 GRIA3 GRIK4 GRIN2A GRSF1 GSDME GSN GSTO1 GTF2A1 HCAR3 HDAC1 HECTD4 HECW1 HHLA1 HLA-DRB1 HMGXB3 HNRNPH1 HRNR HSD3B2 HSPA9 HTATSF1 HTRA1 HTRA2 HTT HUWE1 HYDIN IDUA IFT140 IGF2R IGSF10 IL3 IL4I1 INPP5A INTS6 INVS ITGA7 ITGAV ITGB1BP1 IZUMO1R JAG2 JPH1 KANSL1 KCNQ3 KDM4D KDM7A KHDC3L KL KLHDC7A KLHL2 KMT2C KNDC1 KPNA2 KPNA7 KPRP KRAS KRT24 KRT33B KRTAP4-9 KRTAP9-6 L3MBTL4 LAMA1 LAMA5 LCE3E LCN12 LGMN LILRA1 LILRB5 LIN7A LINGO2 LMTK1 LNPEP LOXHD1 LRFN3 LRFN5 LRRC56 LRRC8C LRRFIP1 LRRIQ1 MAGI2 MANEAL MAP3K5 MAPK4 MCF2 MCRS1 MDH1B MED14 MICAL2 MOV10L1 MPDU1 MPEG1 MS4A14 MTSS1 MUC16 MUC3A MUC4 MUCL1 MYH1 MYH6 MYO16 NALCN NAV3 NBPF10 NBPF14 NBPF15 NBPF4 NCKAP1L NFATC1 NHSL2 NKX2-1 NKX2-8 NLK NLRP12 NOVA1 NPHS1 NRAS NUP42 NXNL1 OBSCN OCRL OLFM2 OR13F1 OR1D5 OR1L8 OR2L8 OR2T12 OR2T8 OR4A5 OR4C16 OR4C3 OR4C5 OR51B6 OR5W2 OR6C6 OSR2 OTUD5 OTUD7B PAPPA2 PARL PCCA PCDH11X PCDH17 PCDH8 PCDHGA4 PCDHGC5 PCIF1 PCSK4 PDCD11 PDSS2 PDZD2 PGK2 PGS1 PIK3CD PIK3CG PIK3R4 PJA1 PKHD1L1 PKP1 PLCB1 PLCG2 PLCL1 PLEKHA5 PLEKHN1 PML POLR2B PORCN PPIG PPM1J PPRC1 PRAMEF12 PRND PRR14L PRSS1 PSAT1 PSMD1 PSMD2 PTPRT PYHIN1 QTRT2 REEP1 REG3A RELN RERE REST RFPL4A RFX8 RGS20 RIMBP2 RNGTT RP1 RP1L1 RPH3A RUNX2 RYR3 SACK1A SACS SAFB2 SAP130 SCAND3 SCN1A SCN8A SCPEP1 SCUBE1 SCUBE2 SCYL2 SERPINI2 SEZ6L2 SFMBT2 SLC24A2 SLC25A43 SLC26A5 SLC2A5 SLC30A3 SLC35E2B SLC35F1 SLC35G4 SLC38A11 SLC5A12 SLC7A3 SLC7A7 SLC9A5 SLX9 SMARCA1 SNIP1 SORD SPATA31D1 SPATA31F1 SPDL1 SPTBN2 SPZ1 SST ST6GALNAC5 SUGP1 SWT1 SYCP1 SYNE1 TAF1L TAFA2 TAS2R10 TAS2R14 TAS2R30 TAS2R31 TAS2R43 TAS2R46 TCF25 TCHHL1 TENM2 TEX261 TGFB2 TGFBR1 THAP4 TIMM9 TINAG TLL2 TM2D3 TMEM132C TMEM132D TMEM132E TMEM178A TMPRSS13 TNKS TRAM1 TRAPPC12 TRIM71 TTC38 TTI2 TTN TUBB8 UBA5 UBR2 UBR7 UCHL5 UPF1 USH2A USP26 UTRN VCX3B VPS13A VPS72 VRK2 WDR13 WDR70 WFDC3 WIPF2 XDH XKR6 YTHDC2 ZBTB16 ZBTB2 ZC3H13 ZMAT1 ZNF112 ZNF141 ZNF423 ZNF432 ZNF507 ZNF532 ZNF572 ZNF589 ZNF608 ZNF611 ZNF726 ZNF804B ZSCAN5B ZXDB
Column: PATH-238-98-s008.xlsx-Cake_Called_Variants-Unnamed_3
Caption: Whole‐exome variant calls  Click here for additional data file

Genes (455): ABCA3 ABCA4 ABCB1 ABCB7 ABCG4 ABL1 ACSF2 ACSS3 ADAM22 ADAMTS6 ADCY8 ADGRB2 ADGRB3 ADGRG4 ADM AFAP1L2 AFF2 AGBL3 AIPL1 AJAP1 AKAP8 ALDH2 ALG2 ALKBH6 AMER1 AMY2B ANKRD11 ANKRD30B ANKRD30BL ANP32B AP4E1 APC APOB ARFGEF2 ARHGEF19 ASB9 ASCC3 ATG4A ATP10B ATP2B4 ATP8A2 ATP8B2 ATR ATRNL1 BCL9L BMP1 BOC BPIFA1 BRCA1 BRCA2 BSN BTBD17 BTN3A1 BYSL C19orf18 CACNA1E CACNG8 CADM3 CALD1 CBLB CCDC120 CCDC136 CCDC40 CCDC59 CCNE1 CD200 CD200R1 CD99L2 CDH12 CDH2 CDHR1 CDHR5 CDK5RAP3 CDKN2A CFAP45 CHRNA7 CHST2 CLDN7 CLEC18B CNTN6 CNTNAP3 CNTNAP3B CNTROB COL12A1 COX17 CPA1 CPAP CPSF2 CR1 CROCC CRTAC1 CRYAB CSTF1 CTC1 CTNND2 CYP27C1 CYP3A43 DCAF12L2 DDA1 DDHD1 DEAF1 DEFB115 DENND2B DIP2B DMD DMRT3 DNAH9 DNHD1 DPCD DSEL DUOX2 EIF2S3B EIF4G2 ELAC2 ELAPOR1 ERC2 ERCC8 ERO1A EZHIP FAM120C FAM13C FAM149A FAM47C FAM50B FANCB FBN3 FBXO33 FBXW7 FBXW9 FEM1B FGF13 FGL1 FHIP2A FITM1 FN1 FNDC1 FNDC10 FOXK1 FOXO4 FOXS1 FRG2B FUT4 GALNT15 GATA3 GDF15 GDF5 GDF6 GLB1L GNL1 GOLGA8S GPM6A GPR108 GPR88 GRIA3 GRIK4 GRIN2A GRSF1 GSDME GSN GSTO1 GTF2A1 HCAR3 HDAC1 HECTD4 HECW1 HHLA1 HLA-DRB1 HMGXB3 HNRNPH1 HRNR HSD3B2 HSPA9 HTATSF1 HTRA1 HTRA2 HTT HUWE1 HYDIN IDUA IFT140 IGF2R IGSF10 IL3 IL4I1 INPP5A INTS6 INVS ITGA7 ITGAV ITGB1BP1 IZUMO1R JAG2 JPH1 KANSL1 KCNQ3 KDM4D KDM7A KHDC3L KL KLHDC7A KLHL2 KMT2C KNDC1 KPNA2 KPNA7 KPRP KRAS KRT24 KRT33B KRTAP4-9 KRTAP9-6 L3MBTL4 LAMA1 LAMA5 LBHD1 LCE3E LCN12 LGMN LILRA1 LILRB5 LIN7A LINGO2 LMTK1 LNPEP LOXHD1 LRFN3 LRFN5 LRRC56 LRRC8C LRRFIP1 LRRIQ1 MAGI2 MANEAL MAP3K5 MAPK4 MARCHF10 MCF2 MCRS1 MDH1B MED14 MICAL2 MOV10L1 MPDU1 MPEG1 MS4A14 MTSS1 MUC16 MUC3A MUC4 MUCL1 MYH1 MYH6 MYO16 NALCN NAV3 NBPF20 NBPF4 NCKAP1L NFATC1 NHSL2 NKX2-1 NKX2-8 NLK NLRP12 NOVA1 NPHS1 NPIPB5 NRAS NUP42 NXNL1 OBSCN OCRL OLFM2 OR13F1 OR1D5 OR1L8 OR2T12 OR2T8 OR4A5 OR4C3 OR4C5 OR51B6 OR5W2 OR6C6 OSR2 OTUD5 PAPPA2 PARL PCCA PCDH11X PCDH17 PCDH8 PCDHGA4 PCDHGC5 PCIF1 PCSK4 PDCD11 PDSS2 PDZD2 PGK2 PGS1 PIK3CD PIK3CG PIK3R4 PJA1 PKHD1L1 PKP1 PLCB1 PLCG2 PLCL1 PLEKHA5 PLEKHN1 PML POLR2B PORCN PPIG PPM1J PPRC1 PRAMEF12 PRND PRR14L PRSS1 PSAT1 PSMD1 PSMD2 PTPRT PYHIN1 QTRT2 REEP1 REG3A RELN RERE REST RFPL4A RFPL4AL1 RFX8 RGS20 RIMBP2 RNGTT RP1 RP1L1 RPH3A RUNX2 RYR3 SACK1A SACS SAFB2 SAP130 SCAND3 SCN1A SCN8A SCPEP1 SCUBE1 SCUBE2 SCYL2 SERPINI2 SEZ6L2 SFMBT2 SLC24A2 SLC25A43 SLC26A5 SLC2A5 SLC30A3 SLC35E2B SLC35F1 SLC35G4 SLC38A11 SLC5A12 SLC7A3 SLC7A7 SLC9A5 SLX9 SMARCA1 SNIP1 SORD SPATA31D1 SPATA31F1 SPDL1 SPTBN2 SPZ1 SST ST6GALNAC5 SUGP1 SWT1 SYCP1 SYNE1 TAF1L TAFA2 TAS2R10 TAS2R30 TAS2R31 TAS2R43 TAS2R46 TCF25 TCHHL1 TENM2 TEX261 TGFB2 TGFBR1 THAP4 TIMM9 TINAG TLL2 TM2D3 TMEM132C TMEM132D TMEM132E TMEM178A TMPRSS13 TNKS TRAM1 TRAPPC12 TRIM49B TRIM71 TTC38 TTI2 TTN TUBB8B UBA5 UBR2 UBR7 UCHL5 UPF1 USH2A USP26 UTRN VCX3B VPS13A VPS72 VRK2 WDR13 WDR70 WFDC3 WIPF2 XDH XKR6 YTHDC2 ZBTB16 ZBTB2 ZC3H13 ZMAT1 ZNF112 ZNF141 ZNF423 ZNF432 ZNF507 ZNF532 ZNF572 ZNF589 ZNF608 ZNF611 ZNF726 ZNF804B ZSCAN5B ZXDB
Column: PATH-238-98-s008.xlsx-Cake_Called_Variants-Unnamed_4
Caption: Whole‐exome variant calls  Click here for additional data file

Paper: PMC4832337
